Source: Rummagene, which extracts columns of genes from supplementary tables. Genes are given as human symbols even where the study used another organism, and not in the table's order.

Genes (1684): MMP10 MN1 COL14A1 SLC38A12 TXNRD1 TLL2 PDLIM5 PLXDC2 TRIM22 LGALS3 CMIP LPCAT2 IRF2BP2 SGK1 CHMP2B LIMCH1 CIT SYNE1 ACOX3 DIAPH2 SNX25 DPYSL3 ATP8B1 SLC2A14 TRANK1 SNX2 CLDN23 ABCC6 OSR2 CRYZL1 WSB1 CHSY1 RPAP3 VEPH1 PNP COA5 MTUS1 DIO2 KIFC3 INSIG1 NFIL3 ATP1B3 SMC5 PDGFRA BCHE ARHGAP20 CCNG1 JCAD IRS1 B4GALT6 DTNA PCDH7 SLC38A4 PIGV RPS6KA3 ASNS FAM20B NPAS2 LRP4 FAM234B CXCL3 PPA1 HYLS1 PPP4R4 CDK5RAP2 INSL4 GRIP1 TAF9B PLEKHA2 FAT4 IRS2 NOX4 CYP1B1 LRRC28 NEDD4L EDARADD SNAI1 MAP3K12 ECHDC2 KCTD15 CDC42EP2 SHROOM3 RDH5 CYP3A7-CYP3A51P PCDH18 SIX1 GDF6 SH3GL3 HHAT NPIPB3 CSRNP1 ALDH1B1 IGF1R PKIG JAZF1 RAB7B ALDH3A2 MYO10 TGFBR1 PAG1 TCEA3 NQO1 CRYZ FMN1 DDO ZNF608 GPNMB MITF SCG2 AUH GSTA4 ELN KDM3A NXN MAML3 AASS TRABD2A ZBED11 TCF21 CAMK2D HSPA4L ADM SRPRB IFI16 B3GALT2 DACT1 GLB1L ACKR3 MFAP2 ZDHHC11 LAMC2 CENPN ERAP2 TLR4 KCNMA1 ITM2A YOD1 TPD52L1 SEMA3D TMEM108 CREBRF MAPRE2 ST6GAL1 SKIL MICALL1 UBE2L6 CDKN2B SELENOI TRPS1 IGFBP5 CAND2 ZNF711 SOX11 RAB8B STEAP1 TUB KIT ZNF805 SERPINB2 GADD45G HYOU1 SPHK1 GPT2 PTER FUCA1 PGM2L1 BABAM2 MMP28 ENPP1 CEP126 ITGB8 ATP6V1G1 PANK2 KIF20A PRIM2 SEPTIN9 TJP2 IRAG1 ACTC1 DENND5B FMN2 ARSJ JMJD7-PLA2G4B MRAS PRRT2 SRPX2 SUCLG2 SERTAD1 PORCN LAMA4 SH3D19 ARID5B MFHAS1 MALL ADGRD1 DGLUCY ADH1A LIMD1 PLEKHA6 EDN1 LDLR HRH1 ZNF365 DACH2 PDCD1LG2 DDX60 CRLF1 CRYAB MEX3A GPM6B ATP2B4 PDLIM3 SRF ADGRL4 ENTPD7 USP31 PIGZ SELENOP SLC22A23 APOBEC3A_B RBBP8 BMP2 MICU3 SMIM3 CCNB1 CLTCL1 ARL17A VWA5A AGPAT5 FAM162B SDC1 TGM2 ADGRG6 SYNDIG1 ABTB2 TMEM47 RASSF5 PTGIS KLF7 C8orf34 TSPAN5 PPP2R2B HILPDA SSBP2 DOK5 STEAP2 SEMA5A ERG28 FAM228B HMGCS1 RAB20 ALDH6A1 PALM2AKAP2 MYBL1 TAPT1 ME1 HNRNPU VSIR FTH1 NPIPA3 PTGS1 SIPA1L1 RABGAP1L JDP2 THRB EPB41L2 SNX24 CXCL10 RARRES1 MPP1 SEC14L2 C1RL MFSD12 GDF5 PCLAF MGST1 SALL2 BDH2 ADAMTSL1 CCNA2 PPP1R3B CHAC1 ASB1 PTGR2 NTPCR RNF112 COL5A1 ZSWIM4 ZBTB1 SHC4 SMOX KRT18 CTPS1 TCF4 ADGRL2 SPRY2 VLDLR OSMR BMP2K SMTN ATF3 SPON1 TENM4 APOL6 CAV2 KATNAL2 PIEZO2 MOB3B LRRC8B F2RL2 S100A4 RCC2 TCF3 ETFDH TMCO4 TK1 SCRG1 ACCS GABBR2 IPO7 EGF TLE3 TNFRSF10D KLF13 ALG9 FOXRED2 RND3 MAP3K1 TMEM97 MEGF6 IER3 SLC7A2 HTR2B ITGAV APOBEC3F KIF22 ARHGAP6 APOL3 UBA7 CACNA1C CARD16 IGDCC4 EPB41L4B REV3L MYO1E COMP HS6ST1 NHS SPACA9 NABP1 COTL1 SH3KBP1 ZNF277 RARB FIG4 BBS2 SSR1 MAF GXYLT1 ZPLD1 PLEKHO1 FLNB ITGA5 SLC1A4 CCL2 EXOC7 PLK2 TNFRSF11B CDC42EP3 RAC2 FOXM1 CD44 PRKAB2 GALNT10 GAB2 ANTXR2 OLFML1 GALNT1 UFSP2 UBASH3B MCCC1 FHL1 PHLDB2 ITGA4 SAMD5 WNT2 RAB11FIP1 MAFK FGD4 CYP2U1 HSPB3 OLFML2A CLMB STMN3 ABL1 LRRN4CL IGSF10 POPDC3 PPP1R14A EVI2A ETNK2 PXDC1 AGPS PAPSS2 TFRC MEF2D SLC16A4 TULP4 C5 C11orf96 EFNB1 DUSP1 CABCOCO1 VEGFC SERPINA9 STC1 DSEL NMT2 CMBL ATP6V0A2 APOL1 TSLP CXCL1 SYNM FAM43A GLIS3 SCD DZIP3 PAWR NT5DC2 ABCG1 TBC1D3 FRK ZNF462 RFX5 NOTCH2 AMPD3 AKT3 HIPK2 PDE7B PHF11 SERPINB8 ARHGAP42 AIG1 LITAF PIK3R1 ACSL4 AVPI1 MAGED4B RNF141 RIMS1 NFKBIZ CAV1 SH3PXD2B MRTFA SLC43A3 HEY1 MAP1A UGCG KRTAP1-1 AUTS2 NUAK1 FAM111A DIDO1 STK17B RCAN1 NPIPB11 MRPL17 CD72 AKR1B10 PFKFB4 UNC5B H1-2 NCKAP5 SNAP25 ADH1C PPCS MEOX1 C11orf87 ZNF630 DOCK10 TMEM60 FRMD5 TSKU TGFB1 FGL2 OLFML2B BEND7 RGCC PRICKLE2 CHMP1B SLC46A3 LRIG1 ZNF281 DTX4 PMCH NEURL1B CCBE1 TFPI2 RGS10 LRRFIP1 SLC2A12 TMCO1 LIN7A CTH TMEM178A ST3GAL5 NIPAL2 SPDL1 SLC7A5 NUS1 UPP1 TYRP1 MMP1 ANGPTL1 GPRC5A PELI1 KLHL42 HSPA13 ENSA GALNT18 CENPF BBOF1 SLC16A1 DYSF MEDAG ME3 VCAM1 ANXA11 PKDCC PPARGC1A ADAMTS12 IDNK MATN3 HUWE1 ABTB3 CREB5 RPL27A INHBE B3GALT4 SOX4 DEPDC7 COLEC12 MID1 SRSF5 RGN ZXDC HBEGF DCUN1D4 TMEM106B C11orf71 FNDC1 ABLIM3 AKR1C3 CDH2 SLC25A32 CCNE2 DPT HACD4 NPEPPS ST3GAL6 PEX39 NPIPA5 CACNA2D3 ZMAT4 STAT6 DDX52 EYA4 FLRT3 RCOR3 IL1RAP LYPD1 ARHGAP11A CALM3 ABCC1 ATP1B1 TSC22D3 BMPER DMAC2L SLC17A9 PPME1 MTHFD2 SYT1 PHTF2 PFKP NR2F1 ADD3 PRDM1 KCNN4 DOCK8 NT5DC1 SFRP1 NR4A3 IGF1 GPN1 ARHGAP26 SVEP1 GGH INPP4B ADRB2 ARHGAP32 HADHB APOL2 CCL20 SIAH2 CAMSAP1 ETFRF1 F2R MCC ACAT2 RAP2A NKX3-1 SYT15 HELQ NT5DC3 SMYD3 IFIT1 EIF5 NEGR1 ACADSB LEMD3 PLCXD2 COL22A1 RAB3IP PLPP6 TBCK TREM1 CAP1 WHRN BHLHE40 IL11 TBC1D19 PCK2 MOXD1 NHLRC1 IL21R SNAI2 PTHLH OSBPL6 HHIP FAH MYADM CRY1 NETO2 CHRNA9 TRNP1 LIF CAMK2N1 PCNX1 RTP4 KCTD11 GPR180 ZNF267 PARP14 TKT NAMPT ARHGEF40 SLC7A1 SNX21 TWIST2 TNFAIP6 FERMT1 EXPH5 LPCAT3 TNS1 CYP3A7 S1PR3 SLC38A5 NF1 LYPLAL1 LIPA SYNE3 IGFBP3 SLC25A13 HMGB2 FABP5 PGA3 B3GALNT1 APBB2 XPA SQOR SLC6A13 LTA4H CEMIP LAMP3 PRRX2 SPINT2 MSTN RHOB PABPC4L MMP16 UTRN TPX2 ZNF331 C3orf70 FOXP1 TBC1D3E NPIPB4 ALDH3B1 IFRD2 PRRG1 SLC26A11 SPAG16 ZBED4 CPNE8 TNFRSF14 LRRC15 AVIL SLC16A14 SLC16A3 SORBS2 INSIG2 FGF1 HOPX SLC39A14 TNFSF10 PGBD5 ACAT1 LRRC8C RAB9B SLCO1C1 WIPI1 SBF2 PIK3R3 DUSP6 LRRK2 CARF ADAM12 CD47 ZNF883 KIF21A SGMS1 CCK PDZRN3 ID1 SLC1A2 ENO1 FBXO6 ACTG2 PDLIM1 NBPF3 PDE1C SLC25A27 DNAJB9 ADAMTS1 FAM107B TIMP3 NUP58 EHBP1 FGF5 APCDD1L AKR1C2 NUAK2 PDE5A USP45 SMC2 ANXA3 ADAMTS6 SMIM13 CFH PRKD1 UBE2C SGPL1 CGNL1 ROR1 KRTAP1-5 PRDM8 KDM6B STK38L B9D1 ARMCX5-GPRASP2 HSPA2 MST1 HECTD2 CYS1 HTR2A CACHD1 CD24 GALNT15 SLC44A1 PATJ DOCK11 CEBPG PCDH9 METRNL CFAP58 MB21D2 ENC1 PFKFB3 EHD4 SCN3A GSAP SESN3 EBPL ZBTB21 PALMD IFFO1 TMEM220 CTSC APBA1 EFR3B NCS1 CRIP1 NAA38 DUSP10 KHDRBS3 TMEM88 TMEM255A NUDT7 PPL RALA TSC22D1 SYNGR1 MTMR11 PTPDC1 GRK5 PLEKHA8 DENND2D SLC12A8 SPATA20 AGTR1 OMG TOX ABHD12 HIBADH LURAP1L CSMD2 PIAS2 SLC16A7 HDGFL3 MOV10 KANK4 MAP7D3 TRIM2 FAM171B ST6GALNAC5 GK ATP2A3 MGARP GLRX OSR1 FMNL3 CITED2 AKR1C1 ATP6V0B FOXO1 SEMA7A ZNF697 WWTR1 KSR1 UACA TENM2 DPY19L1 SERPINE2 SPECC1 DUSP4 ARHGEF37 TNFRSF21 ELOVL6 RELN QPCT LMCD1 CCL11 ST6GALNAC3 EPDR1 HADH KLF10 MAGI2 NPIPA2 NFE2L3 PTX3 ADAM33 CCDC102B SLIT2 KRTAP2-3 RASA2 UQCRB SOD2 PTPRE SLC15A3 GOPC FMO2 RAI2 ASAP1 DEPP1 CSRP1 RUNX1 DPH3 TMEFF2 RIPOR2 VASH2 PICALM PTPRQ STK17A CPA4 LRRTM2 TM4SF1 DLGAP5 MYO1D SLC6A9 LPAR1 DMXL1 ANOS1 LDAF1 SLC9B2 SLC2A1 NTN4 ZFP36L2 MFSD2A CBFB TBC1D2 PLN FBXO3 MINAR1 ARL6IP5 SGCG DSG2 SERPINB7 SP100 MEF2C IKZF2 SHISAL1 CNKSR3 GMNN NR4A1 FZD7 CLDN11 ANKRD10 IDI1 LACTB2 BCL2A1 ANPEP PDE11A ARL4A ZNF546 SMAD3 NFATC2 GZMK FAM180A ALDH1A1 ARNT2 PHKA1 PLOD2 UQCC1 SH3BP4 C1orf56 S1PR5 NPR3 MEST LCE2C ASPM KCNJ2 RBM24 PRRT3 NGF CH25H SERTAD4 ZNF836 MAP4K3 LAYN SLC40A1 AHRR SDC4 SNX7 EGR2 MRPS6 HMGB3 PRRT1 CAVIN4 SMURF1 DHX58 NRP1 NDFIP2 IL12A RMND5A HFE TRAF3IP2 TUBB6 APOBEC3A PENK THAP2 SLC19A2 MSANTD3-TMEFF1 IL4R SLC22A3 SEMA6D LUM ADH1B CYRIA MAMDC2 ICAM1 ANKRD35 PDLIM4 FBXO45 SERPINA3 LMO4 ANLN BTN2A2 APH1B RBM8A BMP6 STK26 DHRS3 TNFRSF12A DYRK2 ENAH EIF4EBP1 RAB26 SULF1 ESM1 JMJD7 DGKE ETV5 HES6 NDRG1 TMT1A RNASEL F2RL1 EVI5 NUSAP1 UBE2J1 INHBA RASGRP1 DDIT4 CEP250 CYB5A MAN1C1 GFPT2 SELENBP1 PDGFA STAC RNF144B RAP1GAP2 MSH5 COL16A1 SLC2A3 AGTRAP HDAC4 GXYLT2 PJVK ERF TBX4 NPIPA1 CDNF CCIN PLA2G4A KITLG LARP1B CAVIN2 DTL COL10A1 SOCS5 CSTF3 RALGPS2 CKAP2 DCBLD1 PLA2G4B PTPRF ATOSB MTMR9 ATP10D JUN FOXC1 EMP1 AMOT ALDH18A1 PUS7 EGR1 APOLD1 MYOCD PTK7 ITIH5 STMN1 AK5 TTC39C EPHX2 ATP6V0E2 HLA-DPB1 WWC1 CCN2 RC3H2 KAT6B PIR PNISR ATP11A GEM MICAL2 NFYA KRT19 LDB2 HAS2 NIPSNAP3B BIRC3 CYP3A5 SNX30 GTF2H5 SORL1 BICD1 TNIK UBE2S ISYNA1 CCDC80 DEPTOR PYCR1 FAXDC2 SIK1 BANK1 KIAA1549L KIAA1671 BMP4 GADD45B CDK17 FGGY CILP DNALI1 TNS2 MAP3K5 FIBCD1 GAP43 APOBEC3B GNAI1 CEP70 HDAC9 CPEB4 BCOR FYCO1 EHHADH PLXNA4 RASL11B ADHFE1 DHRS1 PHYH PGA4 PLEK2 NRG1 PCED1B GSG1 PDXK OXTR ARMCX1 TMEM100 MAGI1 TLCD5 SYT7 DYNLRB2 KLHL2 AHNAK2 ASB5 ARMC9 SMAD7 GAREM1 MYH11 WDR91 FZD8 DHRS12 FABP3 THSD1 AK4 STAM2 GALNT5 AQP3 NDP RFK PITPNM3 DENND2A FAM117A AMIGO2 CFHR1 DENND3 EFNA5 FNDC3A MTHFR GPR161 LRRC2 RTL9 GLI2 TRAPPC10 KLHL28 FURIN VGLL3 PCDH10 APOBEC3C HSDL2 GDAP1 MARCKSL1 HIBCH HSD17B8 GPAM MMP12 RTKN2 EFHC1 TRERF1 ARID3B PGM3 GPR37 FOS SGSH MGLL MYOF HIVEP2 SRGAP2 ZNF506 CIRBP KDM7A IFIT2 ITPRIP CEMIP2 MSMO1 HGF RHOBTB3 PDE3A C22orf15 GHR P2RX4 ACOX2 RBP1 PTGR1 C1orf198 SAMD9L CCDC71L ADAMTS4 HS3ST3B1 AZIN2 CHST6 CASP1 COL4A1 BBS7 PREPL LHFPL6 MYO1B TNFAIP2 SLC35F2 KYNU IFFO2 PDK1 C2CD2 TCAIM HSPBAP1 GBP2 SOCS1 BCAP29 SLC6A6 BIRC5 MLXIP EZH2 P3H2 PGA5 SP110 IKBIP ARHGDIB FAM241A GFPT1 PMEPA1 CDC6 COL11A1 NOD1 FRS2 PSMB10 TPM1 C3orf52 CITED4 AREG AKIP1 SLC9A9 ADIRF TCIM PRSS35 STARD5 DCN MFSD6 SLC2A5 GREM2 IL1A MAP2K1 AMT PTP4A1 PDE1A LANCL2 CNN1 AOX1 TWIST1 MFAP3L E2F7 CTTNBP2NL PDE10A MTAP STEAP1B SMCO4 RASSF2 NEURL1 FMO3 VDR HSPA5 KCNH1 PLPP4 DCLK1 VAMP8 HLA-DMA TMEFF1 PLAAT4 SOAT1 PLAUR BLVRB RELL1 LOC102724200 MMP3 ENO2 KLF9 ETV4 C5orf46 AHR DPY19L2 ATP1A2 SMOC1 CCN4 CASP8 PTGS2 CRISPLD2 XRCC4 PGAP4 CXCL2 PCCB GMPR CTHRC1 LOC102724428 PRR5L KYAT3 IER5L COL4A2 ZNF33B PCYOX1 PITPNC1 MT1F PLCD1 AS3MT TSPAN2 TMTC4 PLEKHG4 SASH1 MIMS1 ACTBL2 CDC14B FSTL3 HSBP1L1 BTN3A3 LRIG3 GUCY1B1 FNBP1 TMPO JAM2 SCX FTSJ1 VMA22 PEDS1 JADE1 FERMT2 NPIPB5 KLHDC9 FAHD2B PKNOX2 SYPL2 IGF2BP1 FAM13C SH3BP1 MMD LSAMP UCK2 SLC3A2 RHCG USP46 YPEL4 TSPAN13 DNMBP IL6 PRKG1 CALM2 SEMA3B NFYB KCNG1 LYRM9 CHST11 MTFP1 RBM43 MMAB IFIT3 SEPSECS JMJD6 GPRASP2 CPED1 IL7R IL33 ADAM19 CALB2 SKI RASL11A RDH10 ALCAM DAPK1 LDLRAD4 NME5 COPG2 GAS7 RGS20 GRB10 CDIN1 SLC2A13 OGFRL1 RGS4 CDK14 MTERF2 POSTN KRT7 PPP1R14C B4GALT1 LAMA1 PIM1 LXN SH3PXD2A COL7A1 OPRL1 BTN3A2 STOM PSAT1 POLR3GL RAI14 MAGED4 YRDC RPS14 PDXP ASAP3 SH3RF3 ABI2 ALOX5AP PPHLN1 TMEM200C TECPR2 RYBP SMAGP GAL COL4A5 MEIS2 ZNF93 TMEM268 IFNE SAMD11 TMTC1 ZNF226 MXD1 SERPINB9 BMP1 IFT57 MPP4 STEAP3 ZFTA PPP1R13L NPIPA8 NIPAL3 SEPTIN11 CAMKK1 FGF13 ARHGAP18 KIF26B DSP CLCN4 ATP6V1G2 AGBL5 RFLNB CHST2 ANXA10 MBP CSPP1 PHLDB1 MCUB RHPN2 PIK3CD SIRPA FGF2 CTNNAL1 HMMR GALT SQSTM1 IRF1 TFPI ZMAT1 PPP1R1C NDRG3 MAOA SYBU NID1 HS3ST3A1 CHD7 EPG5 C14orf93 GASK1B ANKRD37 PYROXD2 PFN2 CD55 NR4A2 SOCS3 XYLT1 SGMS2 CYBRD1 ADAMTS5 FBLN5 CADM1 TLNRD1 MR1 TRAK1 CHN1 RNF128 ACBD4 CALHM5 ACTA2 FARP1 CFAP300 ARHGAP29 VEGFA GPRASP1 HEBP1 PID1 SEPTIN6 CROT RORA ANGPT1 TET3 TMEM8B TLE4 ZDHHC11B MRPS14 CADPS STING1 NFIB LIMS1 BNIP3 ABHD17C PDZK1 ANXA5 ZFP36 TRIB1 VAMP4 USP53 TMEM237 TMEM140 SLC7A14 NIT1 CPOX HOXB3 ID3 FES GPR83 PSEN2 SYT11 SLC38A6 CHRM2 CCDC9B LHFPL2 ANKLE2 PLPP3 CDR2L MAN1A1 LIMK2 STXBP6 PPFIA1 PGM5 HK2 CA13 TNXB G0S2 GBP3 PHLDA1 PGBD1 NPIPA7 TM7SF2 CFL2 IL6R DNAJC1 NID2 DIRAS3 OMA1 FAM167A BNC2 PTGFR TRIB3 BNC1 SPOCD1 FGF18 PRG4 AMZ2 PLPPR4 CA12 ENPP2 GULP1 OSBPL1A PRSS3 NR3C2 TUBB2A SH3BGR CD248 ICA1L TGIF1 GSTO2 CDKN3 EHD1 P4HA3 FMOD GM2A EXT1 HPX CXCL8 KCNK2 UBE2K SMIM10 PLCD4 PDE4DIP SIPA1L2 PHLDA2 RSPO3 CDH6 CXCL5 RRAS2 SAMD12 PAPLN ATP13A2 NGEF AGPAT4 SOX9 COXFA4L3 ACLY THUMPD2 GPSM2 SLC39A8 JARID2 RAB23 GRB14 ANO4 APOBEC3G BACH2 MANSC1 GREM1 PAPPA LEF1 ROR2 SGCD PDE4D TRAF5 SCN2A ALDH7A1 BTN3A1 TMEM39A TNFSF13B JUNB PRPS1 ARL4C SERPINE1 RCAN2 TPD52 TES KIAA1586 NPTX1 GLIPR2 KAT2B TWSG1 CDC25B PTPRK CSRP2 HOMER1 THBS1 GALM GSTM3 SPTSSA PCSK5 ANKH SLC14A1 PSMB9 MT1G RPS6KA6 PSMB8 MTHFD2L GART CD40 IL1R1 HYKK COBLL1
Column: pone.0223512.s006.xlsx-Sheet1-Unnamed_2
Caption: domain containing 3: SMYD3 [41], which we found overexpressed in our study (S3, S4, **S5**)  Microarray—IPF TGF-beta 24 hrs vs IPF control.(XLSX)  Click here for additional data file

Genes (12): UVRAG CYP1A1 RANBP9 VNN1 HOMER1 TMEM45B A4GNT BMPER TNXB CHRM5 RIN3 RASGRF2
Column: pone.0223512.s010.xlsx-Methylation_IPF_TGFb_24h_-_IPF-Unnamed_12
Caption: Methylation array—IPF TGF-beta 24 hrs vs IPF control.(XLSX)  Click here for additional data file

Genes (5): THY1 ACTA2 COL1A1 HPRT1 COL1A2
Column: pone.0223512.s002.xlsx-Hoja1-Unnamed_1
Caption: **S1 Table**  Primers for qPCR analysis.(XLSX)  Click here for additional data file

Genes (2190): SIGIRR COQ8A CLEC2B FES CYP3A5 DENND2A PFKM PUM3 METTL13 PNRC1 NCKAP5 PSMB9 MBNL1 SNRPD1 TWIST2 ACBD4 SRPX NEDD4L ALPK2 OMG PHLDA2 CA13 OLR1 PHF10 EPHX1 PTHLH SCN9A RFX5 FAM13A ZFP2 TRIM22 DMKN THRA ST6GALNAC5 STMN1 RAET1L CCDC28A DDB2 SNN SLC19A2 PVR ITPR2 TTC39C NFIA ITGAV MTMR11 FCGR2C TMPO SRA1 STC1 EIF4EBP1 ASNS TMEM35A DBP MYOC ZFP36L2 RPS6KA5 ALDH3B1 PGM5 TMEM165 AMPD3 ADAMTS4 DIS3L KIAA1549L SNED1 EOLA1 SERTAD1 CDC14B CELF2 TLL1 DENND4C FOXF2 TAF9B REV3L SLC38A12 MAFK SLC2A12 EFHB MIMS1 PCCA SNCAIP RASGRP1 TUBE1 PLEKHH2 FEM1B GXYLT2 WLS DNAJC22 LY75 SAXO6 MTSS2 FABP5 ODC1 TSHZ1 LTBR PDLIM4 SIX1 CTIF SEPSECS CHI3L1 TP53RK HIVEP1 FRAT1 DSE EBNA1BP2 CARF KANK4 CNTNAP1 COL13A1 NPIPA7 UTRN GBP2 SAMD5 LY96 SERP1 AKIRIN1 KLHL13 MAMDC2 KLF15 TMCO4 MGST2 ARMC9 PRIM2 ECE1 HAPSTR1 FAM43A GSAP SYDE2 CYBRD1 MYCBP PNP MEOX2 EFCAB11 GLIS3 ADM LOC102724428 HESX1 GCHFR NME5 VAMP4 RTKN2 ITGA2 MT1X ARL4D NOL6 LRRC27 SRF CRIP1 SPAG16 NINL UBE2J1 DPP4 ANXA2R FABP3 AGBL2 MECOM PRICKLE1 ARHGAP24 RARB BCL2L11 ETV1 ANOS1 RTP4 TES HDGFL3 IFIT1 MEOX1 STK38L TK1 ST6GAL2 ARG2 SLC8A1 ANKRD29 CFI EPPK1 MRGPRF RUMY4 RAB6D SERPINB1 TLCD3A PALM2AKAP2 CACNA2D4 COPG2 KLF7 NR4A3 ZBTB21 FOXC1 BIN1 NR4A2 FAM20A HBEGF APOBEC3B ADGRA3 STON1 TCF4 DCLK1 B3GALT4 PLEKHA4 MATN3 ANKHD1-EIF4EBP3 NPHP1 VAMP8 SOCS6 MAGI2 TNC USP44 TWIST1 VCAN CLMB SIK1 RRBP1 SRM KRR1 S1PR3 PIK3R1 RFX8 SKP2 AIMP2 GPT2 DENND2D SNTB1 ID1 SESTD1 DUSP6 TARS1 CPM SESN3 SERPINB9 MXD1 MEST CPNE3 SCLT1 RRP15 H2AC18 SEPTIN9 RBM47 TKT PRKD2 SGPL1 PDE1C RAB6A SSR3 EPAS1 L3MBTL1 TCEA3 PAK1IP1 ADH1C RFLNB HIVEP2 VAV3 AMOT COL8A2 PDE5A ANXA5 TNFRSF12A AUH GPR180 SELENBP1 CDC42SE2 MYO18A CACHD1 LRRC32 GRTP1 IGSF10 LDLRAD4 CASP9 TNFSF10 UAP1 FNIP1 NQO1 CDKL2 AGBL5 ADAMTS5 RUFY3 KYNU B3GALT2 AKAP12 NRP1 EDIL3 MAP3K8 DCLK2 C1orf54 INTS13 ESCO2 CDNF RASL12 MYH11 MYO1E SLC25A35 TRERF1 ATP6V1G1 STOM MMP3 LRP12 CDR2L HLA-DMB GPR135 MAST4 SRSF5 PABPC4L SYCP2 IL21R FAM167A PMEPA1 NPTX1 TIMP3 RAPGEF6 CDKN3 NHLRC1 LAMA3 CLINT1 ANO6 DEPDC7 BBS2 NEFM PPFIBP2 THBD ABTB1 CAMK1G BTBD8 POLR1G DKK2 DDX60 GEMIN2 CARD6 PATJ MAMLD1 FHDC1 PARP4 EPHX2 SPHK1 TFPI LRATD2 RASL11B ASS1 SLC35D2 ACADSB RTL5 DGCR8 AMTN ADAMTS13 DVL2 ZBED11 GSPT1 GLB1L PATZ1 PAQR5 TUFT1 GLCCI1 FAM180A ADAM32 IGFBP7 RNF41 CCDC80 TIAM1 GLDN TRIM38 IVNS1ABP CORO2B CKAP2 MTHFD2 MFAP3L KIRREL3 P3H4 PLD1 AS3MT ZNF773 PALMD NTPCR ZNF33B PLIN2 ABCG1 ADAMTS6 TMEM140 EFR3A TUBB2A C11orf96 GSTA4 SPACA9 RASEF TEX2 ZPLD1 MAPDA ATOSA SERTAD4 SIAH2 C8orf82 SEMA3B POGLUT2 TSC22D3 MRTFB CCNA2 MPZL1 WDR19 ALDH1B1 CDC25B SLC33A1 EPGN RAB7B VEGFA CDC6 CCDC169-SOHLH2 PITPNM3 ELAPOR1 RBM24 FBN1 GMPPB ATAD3B KLHDC9 CPEB4 PPIL1 PPP1R15B DCAF13 ACSL4 PAN2 SH2D4A IRS1 PRDM2 EFNA5 HLA-E APOL3 MYBPH CABCOCO1 LPAR3 PLAG1 KLHDC8B CBLN3 MRPL17 ENC1 AUTS2 FGF11 KCTD18 HAS2 EXOSC8 AFAP1 CDC42EP4 UBE2L6 PDE7B CEMIP2 DNM3 FGD4 ZNF608 EHMT2 EDNRB AP4E1 PIK3IP1 RAMP1 ATP6V0A2 CAVIN1 VASH2 MTMR4 BCHE PDK2 WNT5A PITX2 RYR2 PXDC1 PSAT1 COL11A1 CYRIA BMPR1B LRRC2 SGCD ATP2A3 NRAS ATRX MEF2C SLC9B2 IFIT2 NOC3L CDH2 C9orf72 SLC38A6 BOP1 CD68 TNFRSF14 NFATC1 LYST ST3GAL5 ARL5B OXTR ARSJ SLC14A1 FZD8 XPC CRYBG1 WASHC2C PAFAH1B3 KCNK15 CD248 HOXB9 ATP8A1 CTPS1 RRAGB PECR HOXB3 TSPAN2 LYRM9 TOB1 VDR RHOB TLR3 NRIP1 SEMA3A TRIB3 IFRD2 NDP USP30 GTPBP4 HSPA4L FOXL1 APCDD1L CCDC102B KIAA1217 ANK2 LIFR GRAMD1C ZNF385D CCNG1 GIMAP2 SLC7A5 PPL PDCD1LG2 SQSTM1 PFKP IL13RA1 URB2 YWHAQ ANTXR2 MPP1 BTG1 SEMA4B TRAF5 RASL11A PEDS1 CADPS WFDC1 ARL9 TMEM37 CHAC1 RHBDF1 FJX1 IL20RB TMEM8B RNF125 GBP1 CA12 RIPOR2 IFT81 FOXS1 PAPLN SLC35E1 CEP162 DKC1 STN1 TCF21 BGN ZNF610 UBA7 CDON PLA2G4A NEK2 FAM171B THBS2 XBP1 C1orf56 PLEKHA6 HFE NDRG3 GALNT10 RUMY2 GPATCH4 CYB5D2 HBP1 BTG2 FILIP1L CD72 AKAP5 HOXC8 ARSD H2AC11 TREX2 TMEM53 MBNL3 FLRT2 CDH11 ADHFE1 SLC16A14 RGL2 ZC3H6 COL24A1 PSMB10 AKR1B10 ARL4A SFRP1 DYRK2 ACTC1 VMA22 KLF4 MOV10 GALNT15 PCDH10 NXT1 PLPP4 DMPK COMP ATP8B4 CCDC171 TESK2 HECTD1 GPSM2 AMY1C DACT1 BTN3A3 IL7R PKIG BIRC5 AK4 ANXA2 ESRRG GLI3 KCND2 SEMA7A MARS2 CTSL LETMD1 ETFRF1 COL4A2 TMEM106A NAV2 NID2 TGFBR3 ZMYND12 LONP1 NR0B1 FKBP11 PTGFR SYTL2 MCTP1 SWT1 IL12A NTHL1 SAT2 MAP2K5 SEMA3F FOXM1 ZNF789 NOP2 CITED2 AMD1 NEURL1 ZNF395 LEMD3 H2AC8 GPX3 UPP1 RAVER2 CLK1 SPATA7 DNPEP RDH5 GTF2IRD2 FKBP14 C14orf93 GLA P3H1 CNTRL SLC12A2 CCDC102A DPT APOL6 SYNE3 BEX2 IGF1 SELENOP ABCA7 TXNIP CFAP70 DOP1B ACTG2 PIM3 TMEM192 CORO2A NEFL KIF21A B4GALT4 TJP2 CCNB1 SLC16A1 YPEL1 PTGER4 PTPRS HERC6 DNAL1 IRF2 CLGN SUN1 CFAP263 CYSTM1 LPIN1 ING3 PEX39 SASH1 RGCC NDRG4 ATP1B1 PC MARCHF3 ALDH3A2 GUCY1B1 SPARC YIPF5 SYT1 WDR89 NFIL3 L1TD1 FAM117A SKIL IFRD1 C1RL DOCK4 TMEM87B NID1 SYNPO2 RAB13 PGAM5 IFIH1 CDC42SE1 CMBL GNPDA1 NRXN3 IRAG1 SLC26A11 STAT6 PLAUR MT1M RRP12 MAPKAPK3 DMD TBC1D3 ABCA9 FBXL6 YRDC ZNF320 ECI2 GOSR2 NIT1 FMC1 RPL34 SERPINI1 STAT5A SLC25A27 PUS1 CDH18 HIF1A TMEM107 LIMS1 TXNRD1 MAP2K6 FBXO15 EFR3B PLEKHG4 ID3 SLFN5 OTUD6B PTCH1 PALLD CAVIN4 ARHGAP28 HOXA7 ANGPTL7 SEC23B ABAT PRKAR2B DYNC2H1 GAS7 SPTLC2 APOBEC3A CD9 RGMB PRPS1 ANGPTL2 HES1 LPCAT3 EVA1A GALM ETV5 TM6SF1 HMG20B FAM117B PPCS GALNT5 EIF3J BTN3A2 PTGR1 PSME4 LTA4H ESM1 SVIL OGFOD1 ZNF33A CCRL2 RPL35A IRF1 HIKESHI CASP3 CCIN IFI16 KCTD15 RALGDS ITGA4 NCF2 KANK1 SLC26A2 HOPX AKR1B1 SIPA1L2 LSAMP NIPAL2 GPRC5C CREB5 PGM1 HTATIP2 GAR1 PCDH9 PUS7 CNTN3 LRRN3 EPDR1 TPM1 RNF152 SOCS1 CALD1 MFSD12 PTGER2 ARHGAP42 CYYR1 S100A3 ACTN1 ADORA1 NUMA1 MEDAG LRRCC1 HOMER1 GOT1 G3BP1 PTGR2 SLC27A3 ISOC1 ARID5B NUP58 MEGF6 GRB10 MT1G DPH2 ATP2B4 WNT16 ABCC6 DCBLD1 FLVCR2 TGFB2 TMEM144 TCF7 CYCS HSPA9 RAPH1 RAB8B ARHGAP44 ACP3 PGR CHD7 SPP1 GABPB1 UCK2 PLCXD2 TNFRSF1B MORC4 TCEAL7 KIF20A GRIA3 SLC25A29 SNX30 SDCBP RCBTB2 MVP GALNT18 ZDHHC23 HLA-DPB1 ETS1 ACTA2 NFATC4 ABCA8 LRRC59 RUMY1 MSC ODAD2 PKNOX2 FGL2 HMOX1 RCAN1 CAMK2G SPATA6 PARP9 ADGRG1 PAQR8 HDAC11 TMSB15A ITGA11 FMO5 SPATA20 HACD1 APOL2 AVEN ISCA2 DNAJB4 H1-10 TUBB6 KCNN2 NARS1 PAG1 CA11 LUZP2 PDE4B MATN2 TXNDC16 PCDH19 BTN2A2 DDIT4 PLK2 RARRES1 SKI CASP1 NR2F1 CD44 IL1R1 NABP1 EGR2 FGGY HIBADH CCDC85B CTSO LRRC20 PDLIM3 TRNP1 HTR2B B4GAT1 SHC3 RBKS ZBED3 CSRNP1 AMT CREBRF ADAMTS1 HMCES SOX5 KBTBD3 SSBP2 C17orf107 PLSCR4 MCCC1 CRY1 STAT2 STING1 MAF CHAC2 PLSCR1 ABLIM3 CHRM2 PDLIM7 CILP E2F7 GALNT16 DEPP1 JMJD6 MMD CDH6 MANF POLR3D SLC1A2 IFI35 LIMK2 MPP3 LDB2 PSPH BHMT2 SLC2A1 DTX4 ADSS1 ATAD3A SHMT2 TANC1 TRIO CENPV ENPP5 SLC17A9 LAYN ATP5MK ACBD7 CSGALNACT1 UHRF1 TMTC1 WNK4 FMO2 SLC8B1 ARHGEF6 DISP1 RAB1A PPT2 STIL ANKLE2 FBLN5 ARHGEF40 ZEB2 PCLAF SLC16A3 PADI2 DDO SGK1 SLC36A1 EGF SPCS2 PCYOX1 PTGES SPRYD7 FCRLB ZNF436 GRK5 EPHA5 PTPRG EFHC2 CCN1 NAALAD2 CD109 LEPR AHNAK2 MAPRE2 GHR KYAT3 AEBP1 RAB6C PTGS2 ACSS3 ID4 NTMT1 MAP3K7CL NOVA1 TSLIG3A TBC1D3E QPRT MTCL3 TBC1D5 VAT1L CRBN RASGEF1A PDE4D YPEL3 MAN1C1 MALL ARHGEF37 ZFAND5 DBT PEG10 SAMD4A ANKRD37 ZNF836 TRIB1 CEBPD OLFML1 TDRD6 RAI14 SOCS3 SYT11 WWC2 SAV1 H2AC6 LRRK2 AQP1 AGPAT5 GABBR2 PRG4 APOBEC3A_B AGPS ACCS RHOBTB3 SSX2IP C3orf18 GLS SMIM29 SGCG RBP1 AFAP1L1 CYP2S1 NMRK1 HNRNPAB BMF SRSF7 OARD1 IFITM1 USP45 FSTL3 LAMB3 SLC38A1 DMXL1 EDN1 C11orf71 TXNDC11 RND3 NPIPA8 KCNE3 SYNE2 ABTB3 CEP126 SEC23IP CENPH KLF10 MANBA ELL3 CSRP1 RAB11FIP1 ADM2 PDCL3 ABCA1 VWA5A BICD1 CAVIN3 IGFBP3 PIGV ARHGAP27 SPA17 SELENOS MICAL2 GSTO2 ACVR2A LSS ARVCF MAP3K12 MICAL3 CSTA SCN4B SLC35E2B ELN TNIK BHLHE40 XAF1 TMEM120A GPRC5B CCDC81 DLG1 FNIP2 FOXC2 PHYH TP53INP1 SRRM3 P2RX6 HACD4 CADM1 KIF22 THBS1 NAV3 PJVK APOL1 CIBAR1 CELSR1 CD276 FOXD1 WNT5B PLN MRAS GREM2 KCNJ12 MT1E OSBPL1A NIM1K SHMT1 CTHRC1 LMO7 ITPRID2 EBF1 HSD17B11 CYP3A7-CYP3A51P LRRN4CL FAH HMGN5 C1orf226 CDC23 BLVRB NUDCD1 SLC67A1 SPECC1 ETS2 SPESP1 PPP1R12A C3orf70 SAMD13 CDC45 PIK3CD PTPRN2 CD83 HSBP1L1 ABCC1 CRACR2B PLPP6 CBS C5 KIAA0408 PLEKHA5 HDAC5 SLC3A2 TSKU EIF2S1 BCOR NEURL1B PPARG WASHC2A TMT1A ACSS2 HGF TNFRSF19 HLA-DMA BAMBI SCRG1 TTC39A SPTLC3 RSPO3 JDP2 RPGRIP1L ZCCHC14 MSRB3 NT5DC1 CREB3L4 HDIP1 CC2D2A SP110 GNB4 SELENOI TXLNB VMP1 MCM10 FAM217B RIDA TMEM268 STK17B TSLP GRPEL2 SH3GL3 DDAH1 ZNF345 CHSY3 MBOAT2 MPP4 IKBIP TBXA2R TNS2 GK MST1 LATS2 RUSC2 DOCK11 PIGW TSPAN13 CEP70 ZNF397 FNDC3B KRT7 SCN2B DACH1 RMI2 SMIM13 NALCN DHRS3 ATF6B EYA4 RGN SIRPA ARMCX1 CORO1B YKT6 SDC2 FMC1-LUC7L2 EOLA2 SLC7A6 SPDL1 GM2A AKIP1 MAP1A CCDC146 DSG2 MYOCD MGAT2 PDGFC YPEL2 GOPC CEP68 DNASE2 DTNA BCL2A1 PHLDB2 FBXL22 CHIC2 TSHZ2 PLEK2 ALG2 MN1 GLUL MGST1 MCUB TSEN15 NIFK SGMS2 SMAD3 MAPK3 VLDLR AVPI1 LY6G5C ATP10A CLIC6 NR1H3 NEU1 SIK2 FOXRED2 CDKN2B JAK2 NUAK2 PPP1R13L C5orf46 ACOX3 TRIM36 C22orf15 PGRMC2 PGAP4 S100A4 CEP85L SAMD9L KIF5B KCNH1 NDST1 PPP1R14C PARP14 FEM1C CARD19 SNCA MYLIP CCNYL1 EZH1 RERG PRRT1 MSANTD3-TMEFF1 PER2 IFFO1 COL14A1 ALDH8A1 CCN2 RAB26 ZNF281 PIR FANCE CDKN1C SMIM10 NEDD9 EIF5 TNRC6B RASSF5 MANSC1 SCN2A AKR1C1 PGPEP1 PYGO1 SLITRK6 STYX CRLF1 RHOJ ABCG2 EIF4E PEX5L PRDM6 ALDH18A1 ABHD18 GATA6 TACC1 MFAP2 SCX HPSE HYKK SGSH GPR68 IL1RAP RNF213 HAPLN1 MAGOHB PPARGC1A RRAGC PDZRN3 CRYAB IL7 FEN1 PLXNC1 PLPPR4 DDX21 COL5A1 CAVIN2 AGTR1 CHST15 RUNX1 HES6 LMOD3 PLAT ERRFI1 MMP28 TRIM5 TROAP SLC16A4 SUSD3 CKB ECHDC2 C1QTNF7 CNN1 SLC35D1 HHEX PPRC1 FAM177A1 GNL3 ZFP36 RNF128 EPCAM CAMK1D ANXA11 LAMA1 TNXB FUCA1 GJA3 CAPS BTBD7 ABCC4 ACOX2 WASF3 AFF3 VSIR PDZK1 PPME1 HERPUD1 HSPA5 SAMD12 C1orf115 ZNF649 BLTP3A DHX58 BBOF1 IMPA2 IL33 CFH RAB38 TCIM KRT18 NTM EFNB2 TAF1D VEGFD RAB9A CCDC69 LRFN5 MSTO1 SEPTIN11 PLA2G4C B3GNT5 NDEL1 MTMR9 ADAMTS16 ACTR2 NDUFAF7 ALDH6A1 SERPINB2 HOXA11 IGFBP4 TREX1 LPAR6 SERPINE2 LOX HS6ST1 ADH1A ZNF805 TBCK ANO7 GALT CASP8 PLAAT4 CHL1 ANPEP ZSWIM4 SIK3 IBTK TPD52 LRRTM2 INTU AMY2A ADCY8 LANCL1 MINAR1 FCGR2A KCTD11 DLC1 DEPTOR FGFR4 PELI2 ANO3 B4GALT1 TMEFF1 YPEL4 EMP2 ATP23 CCN4 SLC4A8 COL15A1 TTC9 PSME3 HYOU1 FOXF1 THAP10 ZNF365 FERMT2 APBB1IP KITLG CCDC9B PBX2 AMY1A GART COL4A5 CENPN ATPAF1 TRANK1 BMPER LARS1 MKNK2 GNPNAT1 ULK2 MTFR1 MMP1 SNX24 SERPINH1 GULP1 HAUS7 SLC38A5 SLC16A6 MATCAP1 TENT5C ENTPD7 XYLT1 LIMS2 MAP3K5 BDNF PCSK5 TNFSF4 DMGDH DLGAP5 AKR1B15 UBE2E3 CBFB ALG11 MIPEP SMURF2 RCBTB1 DHRS13 VCL HEXIM2 VASP GADD45B PMAIP1 COL4A1 RUBCNL NPIPA5 CENPF SEH1L HS2ST1 FAM241A GLMP SCARA3 FGF2 SLC1A5 PDGFRA CNST MAGEL2 CEBPG ANKRD1 N4BP2L1 MCAM EVA1B PCK2 TOX UNC5B LXN PRKCA SLC39A14 AHR SRPX2 NTN4 EXOSC9 FTSJ1 ETFB ABCE1 KLHL41 CYP3A7 KRT19 PHLDA1 ZNF658 RHOU UFM1 P4HA1 DAPK1 NEO1 PDE3B TRAF3IP2 ARL4C DNALI1 S1PR1 CTTNBP2 SLC35B1 SYBU RHPN2 MAP4K4 PLOD2 CILK1 ITPKB TNS1 KLHL24 PTPRE CDK19 C1orf21 TMEM217 APOBEC3G C3orf52 GAL3ST4 LRRC15 NIPSNAP3B FBXO32 IFI44 HSPB3 SLC27A1 LYPD1 HS1BP3 TENM2 KLF11 NFKBIZ CDK6 ATF3 KAT2B C16orf89 WDR77 CROT FRMD5 NREP KCNJ2 ADAM19 RCAN2 ZNF93 PHF11 MAFB AMY2B VWCE COL5A2 FGF14 LARP1B CFHR1 SP100 HIP1R COL8A1 SPIRE1 RGS20 JADE1 CYP27A1 SEMA6D DTL RRM1 DZIP3 ITGB8 GALNT12 PDK1 ATXN3 HSPA13 HTRA3 HLA-F FRMD6 PLK3 GNG2 NPEPPS PBX1 CAMK2D ERAP2 RUMY3 TENM3 TBX2 DIAPH3 ASAP3 ICA1L JADE2 SCD IPO7 GPNMB CBX7 RILPL2 PRRT3 HPCAL1 OAF STAU2 PDE1A ARHGAP20 SEC14L2 AJUBA COXFA4L3 LRRC49 HSD17B14 MED8 NLN FUCA2 TIMM17A MYH9 H3C10 HOXB8 DOCK2 ZC2HC1C AMIGO2 F3 PTBP2 INPP4B FIG4 OPRL1 CACNA1A TYRP1 ALDH1A1 CLOCK SLC22A23 IFT74 PLEKHA2 SHOC2 EFCAB7 NOCT MARCHF4 UTP14C MITF SUCLG2 INHBA PIK3AP1 PTCHD4 GLRX KIAA1671 MTMR2 NF2 PCNX1 AKR1C3 AK5 HADH MR1 IFIT3 OSR2 KAT6B FAM149A DSP FGF7 ATP13A2 MBD5 GAN FAM53A TDO2 SMYD3 GLIPR2 ANKRD35 TBC1D8 ABCA6 CFAP69 CD36 THSD7A AMY1B NOX4 NPR3 PDE4DIP NPPB TRIM6-TRIM34 SEC23A NYNRIN ITGA10 GPAT3 SAMD9 CPT1A XRCC4 ZNF630 TRMT1L BTN3A1 SDC1 PRDM8 SNX21 PPP1R1C SESN2 NRG1 CCNG2 THUMPD2 FOXQ1 CORO1C GFOD1 ERMP1 SGTB NOP16 PLCB4 BRIP1 KLHL42 LYSMD3 MINDY1 CLTCL1 SHQ1 ARHGAP6 ADH1B PSMB8 RPS14 CES1 PDGFA BNIP3 KBTBD8 SLITRK5 RAB23 H2AC19 SYNE1 ALPK1 NAV1 LMCD1 TM4SF1 FBXO3 FHL2 DENND3 TOX2 ULBP1 SLC40A1 ZNF468 SMARCC2 LOXL3 SLC41A2 LIF SHFL HVCN1 SOHLH2 RIN1 ADA FBXO6 GFPT1 SOCS2 PRRT2 KDM3B NUS1 SMN1 PDK4 PLPP3 COL10A1 P2RY1 ORAI3 OSBPL6 ATRNL1 IFI30 L3HYPDH DNAJB9 PKDCC CCDC85A ATXN7L1 NATD1 NNMT LPAR1 LIMD1 PCED1B APOBEC3C QKI TNFRSF25 PNISR OCIAD2 LYAR LRRC8C NEK7 SPRY4 POLR3GL ANKEF1 ARL10 CEP57 TRIM34 SLC31A1 FGF10 TGDS STAR CLDN23 RGS17 GKAP1 MTFP1 TET3 IER3 PDLIM5 CYS1 OSBPL10 PRR11 SLC16A9 GFRA1 SRSF3 RBL2 ACSM3 MLPH LANCL2 APBB2 C1orf198 FBXO16 GNAI1 METTL1 SAP30 IL6R KCNG1 SAMD11 IL11 AHCYL2 MICALL1 CALHM5 MAP3K2 SLC6A9 SDF2L1 TGFBR1 SNAI1 CARS2 EFHD1 CHST3 MAOA ATG14 RPL4 AASS PNO1 CAPN5 DNAJB5 TBC1D10A PGS1 TCF12 CLIC4 PLCD4 PYCARD SLIT3 DNER SMC4 ANKRD10 FOXP1 NBEA TDG KBTBD7 GYG2 PCDH7 DTX3L RIMS1 APOBEC3F PICALM STAMBPL1 RAC2 CDO1 NGF PIK3R3 RNGTT ZNF75D MID1 SALL2 TNFSF13B HMGA1 MB21D2 CHST6 CNKSR3 TNFAIP2 MLLT11 SMPDL3A PDSS1 STOX2 VAT1 PGBD5 DUSP2 AKNAD1 ERMAP NEIL1 ARHGEF3 IL13RA2 FAM216A SRSF2 CD200 SRPRB PLP1 NOG SLC1A4 TBX5 PITPNB SLC39A9 FLNB CLDN11 AKR1C2 FHL3 KCTD16 ASPA SAT1 SLC51B DIAPH2 ASPN MTUS1 SERAC1 DCN PBX3 AK2 SMCO4 HEATR3 BMP4 CUL9 NPAS2 EAF2 GRAMD2B PAWR TENT5A MAP9 RNF121 IL6 PCDH18 ALDH1L2 AHRR EVI2A FAHD2B MEX3C ACSF2 TMEM119 GBA1 GGH DPH3 CCNE2 FYCO1 RSPO2 SLC9A9 MGARP RIPOR3 SLC25A13 BYSL GAS1 THRB PTPRF CTH NAP1L2 ERG CDC42EP3 RARA CLCN4 FAM13C ZNF28 GUCY1A1 PRXL2A PNKD TSC22D2 SLC7A1 RETREG1 VKORC1L1 FICD CCBE1 CARD16 LRRFIP1 ITGBL1 BLID SETDB2 FNDC3A LAMA4 PIERCE1 INHBE TBX4 DNAJC3 CCDC191 ULBP2 CIT MTSS1 OLFML2A FAXDC2 CYP1B1 RASA4 FAM47E TRPC4 AR BNC1 WDR91 PSEN2 NUAK1 IDH1 CNTN1 ENPP2 ROR2 PLXDC2 AQP11 KALRN SNAP25 ADAM12 SSR1 SLC25A32 CAP2 GOLT1B ANKH JPT2 FMR1 PPAT AOPEP TAF13 COL1A1 APH1B MAOB TWSG1 AP1G2 SHROOM4 GBP3 KLF9 DGKI CHST11 NTF3 TNFAIP6 DGLUCY BDKRB2 CMYA5 CLIC2 ALS2CL GTF2IRD2B RBM43 LDAF1 NEURL2 AQP3 IRAK3 CAT ARL6IP5 TMEM45A SYNM P3H2 EIF4EBP3 RAB3IP SH3PXD2A RNASEL GMPR MAK16 RGS5 KIF26B ICE1 MTHFR BMP2 PRR5L KRTAP1-5 RRM2 HOXA5 ZNF214 EEPD1 SLC43A3 SMAD7 PYCR1 GDF10 CRYM STRIP2 PGM3 SLC7A8 LYPLAL1 ETV6 BDH2 COL16A1 SLC6A6 NOTCH2 HSD11B1 PLEKHA1 UGDH RPS27A SYTL5 HOXB5 RASSF2 ZNF493 P2RX7 BMPR2 MKRN1 SERPINE1 TMEM237 KCTD12 CCDC68 COL21A1 NOLC1 MME HHAT GDF6 TIMP4 NAIP COLEC12 SOD2 PTPDC1 PARD6B MET FGF1 ZNF277 NUDT6 PGM2L1 BMP6 NUDT7 ADIRF ACKR4 FARSB CCDC74A
Column: pone.0223512.s004.xlsx-Sheet1-Unnamed_2
Caption: **S3**  Microarray—Normal TGF-beta 24 hrs vs normal control.(XLSX)  Click here for additional data file

Paper: PMC6788707 (part 1 of 2)
